Paper: PMC10604446 (part 11 of 13)
Gene lists read by software from the paper's tables and supplementary files (Rummagene). Names were converted to human gene symbols, whatever the organism studied; row order is not kept.

Column: 12864_2023_9756_MOESM9_ESM.xlsx-S47_KIRP_Old-GENEID
Caption: Supplementary Material 9
Genes (2374): A2M, ABCA1, ABCA12, ABCA3, ABCB4, ABCB6, ABCC3, ABHD11, ABHD17C, ABI3BP, ABO, ABRACL, ACACB, ACAD11, ACADM, ACADSB, ACHE, ACOX2, ACRBP, ACSF2, ACSL4, ACSL6, ACSM1, ACSS2, ACTRT3, ADA, ADAM22, ADAM28, ADAM8, ADAMDEC1, ADAMTS14, ADAMTS17, ADAMTS7, ADAMTS8, ADAMTSL1, ADAMTSL2, ADAMTSL4, ADAMTSL5, ADAP2, ADCY1, ADCY2, ADCY4, ADCY7, ADD2, ADD3, ADGRA2, ADGRB2, ADGRD1, ADGRE1, ADGRF3, ADGRF5, ADGRG6, ADGRL4, ADGRV1, ADH1B, ADRA2B, ADRA2C, ADTRP, AEN, AFAP1L2, AFF2, AGAP2, AGBL2, AGFG2, AGMAT, AGTR1, AGXT, AHNAK2, AHR, AIF1L, AIFM3, AJM1, AK3, AKIRIN1, AKR1B10, AKR1C1, AKR1C2, AKR1C3, ALAD, ALB, ALDH1A1, ALDH3A1, ALDH3B1, ALDH6A1, ALDOA, ALDOB, ALG3, ALKBH6, ALOX15B, ALOX5, ALOX5AP, ALPL, AMACR, AMDHD2, AMFR, AMH, AMN1, ANGPT1, ANGPTL1, ANGPTL3, ANK1, ANK2, ANKRD13B, ANKRD18B, ANKRD29, ANKRD46, ANLN, ANO4, ANO9, ANTKMT, ANXA1, ANXA13, ANXA2, ANXA4, ANXA9, AOAH, AOC3, AP1M2, APBA2, APBB1IP, APBB2, APLP1, APOBEC3B, APOBEC3C, APOBEC3D, APOBR, APOC1, APOD, APOL1, APOL3, APOM, APRT, AQP3, AQP4, AQP9, AR, ARG2, ARHGAP11A, ARHGAP18, ARHGAP22, ARHGAP27, ARHGAP28, ARHGAP30, ARHGAP45, ARHGAP9, ARHGEF15, ARHGEF26, ARHGEF39, ARL11, ARL15, ARL4C, ARL4D, ARL6IP5, ARMC3, ARMH1, ARMH4, ARPC1B, ARRB2, ART4, ASAP2, ASB9, ASF1B, ASGR1, ASIC3, ASIP, ASNS, ASPDH, ASPHD1, ASPHD2, ASPM, ASPN, ASPNAT, ASS1, ATF3, ATP13A4, ATP1A1, ATP1A2, ATP1B1, ATP1B2, ATP2A1, ATP2B2, ATP6V0A4, ATP6V0D2, ATP6V1B1, ATP6V1C2, ATP8B3, AURKA, AURKB, AUTS2, AVPI1, AVPR1A, AVPR1B, AXIN1, AXL, B3GNT8, B4GALNT2, B4GALNT3, B4GALT5, BAALC, BAHCC1, BAMBI, BATF, BAX, BAZ1A, BBC3, BCAM, BCAN, BCHE, BCL11A, BCL2A1, BCL2L10, BCL2L15, BCL6B, BCO1, BCO2, BDKRB2, BDNF, BEAN1, BEND6, BEST3, BEST4, BEX5, BHLHE41, BHMT, BID, BIN1, BIRC5, BIRC7, BIVM, BKGD, BLM, BLVRA, BMAL2, BMP1, BMP6, BNC1, BOC, BRCA1, BRCA2, BRIP1, BRSK1, BSPRY, BTBD16, BTBD19, BTC, BTG2, BTK, BTN3A2, BTNL9, BUB1, BUB1B, C11orf96, C14orf132, C16orf89, C19orf33, C19orf81, C1QA, C1QB, C1QC, C1QL4, C1QTNF3, C1QTNF6, C1RL, C1orf162, C1orf226, C2, C2orf72, C3, C3AR1, C3orf52, C3orf62, C4A, C4B, C5AR1, C5AR2, C6, C6orf141, C7, C7orf57, CA12, CA4, CA9, CAB39L, CABYR, CACHD1, CACNA1C, CACNA2D2, CACNA2D4, CACNB3, CACNB4, CADM1, CADM3, CADPS2, CALHM5, CALHM6, CAMK1G, CAMK2B, CAMK2N1, CAMK4, CAPG, CAPN12, CARD11, CARD14, CARD9, CARHSP1, CASP1, CASR, CASTOR1, CASZ1, CAT, CATIP, CATSPER1, CAV2, CAVIN3, CBARP, CBX7, CCDC136, CCDC14, CCDC152, CCDC167, CCDC178, CCDC3, CCDC57, CCDC74A, CCDC74B, CCDC78, CCDC88B, CCDC88C, CCL14, CCL18, CCL3, CCL5, CCM2, CCM2L, CCN1, CCN2, CCN4, CCNA2, CCNB1, CCNB2, CCND2, CCNE1, CCNE2, CCNP, CCR5, CCR9, CCSER1, CD14, CD163, CD180, CD1D, CD200, CD22, CD244, CD276, CD300A, CD300C, CD300LB, CD300LF, CD300LG, CD302, CD33, CD34, CD37, CD4, CD44, CD48, CD52, CD53, CD63, CD68, CD70, CD72, CD82, CD84, CD86, CD93, CDA, CDC14A, CDC20, CDC42EP2, CDC42EP3, CDC45, CDC6, CDCA2, CDCA3, CDCA5, CDCA7, CDCA8, CDH13, CDH16, CDH17, CDH2, CDH4, CDH5, CDH6, CDHR1, CDK10, CDK5R1, CDK5RAP3, CDKL1, CDKN1A, CDKN1C, CDKN2A, CDKN2AIP, CDKN3, CDR2, CDT1, CEACAM1, CEBPA, CEBPB, CELF4, CELF5, CELSR3, CENPE, CENPF, CENPH, CENPK, CENPM, CENPU, CENPW, CEP55, CES3, CFAP119, CFAP144, CFAP20DC, CFAP263, CFAP52, CFAP90, CFAP96, CFB, CFD, CGN, CGNL1, CGREF1, CH25H, CHAC1, CHEK2, CHGB, CHI3L2, CHIT1, CHRM3, CHRNA1, CHRNB2, CHST11, CHST13, CHTF18, CIMAP1B, CITED4, CKAP2L, CKLF, CKMT1A, CKS2, CLCF1, CLCNKA, CLCNKB, CLDN1, CLDN10, CLDN11, CLDN14, CLDN16, CLDN19, CLDN23, CLDN3, CLDN4, CLDN5, CLEC12A, CLEC14A, CLEC1A, CLEC2D, CLEC3B, CLEC4A, CLEC5A, CLEC7A, CLGN, CLIC5, CLIC6, CLMB, CLMN, CLMP, CLSPN, CLU, CLUL1, CLXN, CMTM3, CMTM4, CMTM7, CNFN, CNGA1, CNKSR3, CNN1, CNNM2, CNPY3, CNR1, CNTN1, CNTN6, CNTNAP1, COBLL1, COL12A1, COL13A1, COL14A1, COL17A1, COL23A1, COL26A1, COL28A1, COL4A3, COL4A4, COL4A6, COL5A3, COL8A2, COL9A2, COLGALT1, COLQ, CORIN, CORO1A, CORO1C, CORO6, CORO7, COX4I1, COXFA4L3, CPA4, CPAMD8, CPEB1, CPEB3, CPEB4, CPED1, CPLX1, CPNE7, CPT1A, CPT1C, CR1, CRACR2A, CREB5, CREG2, CREM, CRIP3, CRLS1, CRTAP, CRYAB, CRYBG3, CSF1R, CSF2RA, CSF3R, CSRNP1, CSRP1, CST3, CSTA, CSTB, CTH, CTHRC1, CTIF, CTNNAL1, CTSB, CTSC, CTSD, CTSS, CTSV, CTSZ, CTXN1, CXCL1, CXCL12, CXCL16, CXCL5, CXCL6, CXCL8, CXCR4, CYB5A, CYBA, CYBB, CYBC1, CYFIP2, CYP17A1, CYP21A2, CYP24A1, CYP26B1, CYP27B1, CYP2C9, CYP39A1, CYP3A5, CYP46A1, CYP4A11, CYP4X1, CYP51A1, CYP8B1, CYSLTR2, CYTH4, CYYR1, DAAM2, DACH1, DACT3, DAGLB, DAO, DAW1, DBNDD1, DCBLD2, DCHS1, DCLK1, DCN, DCPS, DCST2, DCSTAMP, DDB2, DDR2, DDX11, DECR2, DEF6, DEGS2, DENND2A, DEPDC1, DEPTOR, DGKA, DGKH, DGKI, DHRS9, DIO1, DIPK1B, DISC1, DLC1, DLG2, DLGAP5, DLL1, DLX4, DMGDH, DNA2, DNAAF1, DNAAF3, DNAH1, DNAH2, DNAH3, DNAI1, DNAJB13, DNAJC11, DNAJC22, DNAJC5B, DNASE1, DNASE1L3, DNER, DNM1, DNM3, DNMBP, DNMT3B, DOC2A, DOC2B, DOCK11, DOCK2, DOK1, DOK3, DOK6, DONSON, DPCD, DPEP1, DPEP2, DPP4, DRAM1, DRC2, DRC7, DRD4, DTL, DTNA, DTX1, DTX2, DUSP10, DUSP23, DUSP6, DYNC2LI1, DYNLT3, DYRK2, E2F1, E2F2, E2F8, EAF2, EBI3, ECM2, ECRG4, ECSCR, EDA2R, EEF1A2, EFCAB12, EFCC1, EFHB, EFHD1, EFNA3, EGF, EGFL7, EGFLAM, EGLN3, EGR1, EGR2, EGR3, EHD2, EHD3, EHF, EIF4EBP1, EIF4EBP3, EIF5AL1, ELF3, ELFN2, ELN, ELOB, ELOVL2, EMCN, EME1, EMID1, EMILIN1, EMILIN2, EML6, EMP3, EMX1, ENG, ENKD1, ENO2, ENOX1, ENPP6, ENTPD2, ENTREP1, ENTREP2, EPAS1, EPB41L4B, EPCAM, EPHA7, EPHB3, EPHX2, EPM2A, EPN3, EPOP, ERBB3, ERBB4, ERC2, EREG, ERFE, ERG, ERMP1, ERP27, ERRFI1, ERVMER34-1, ESAM, ESRRG, ETNK2, ETV6, ETV7, EVI2A, EVI2B, EXO1, EXOC3L1, EXOC3L4, EXOSC5, EXPH5, EZH2, F12, F13A1, F2R, F3, FAAP24, FABP5, FABP6, FADS3, FAHD2B, FAM107A, FAM110D, FAM111B, FAM131B, FAM151A, FAM167A, FAM167B, FAM169A, FAM177B, FAM184A, FAM222A, FAM234A, FAM234B, FAM241A, FAM24B, FAM43A, FAM50A, FAM78A, FAM89A, FANCA, FANCI, FAS, FASTKD4, FBLL1, FBLN2, FBLN5, FBLN7, FBP1, FBXL19, FBXL22, FBXO21, FBXO41, FCER1G, FCGR1A, FCGR2A, FCGR2B, FCGR3A, FCHO1, FCHSD1, FCN3, FCRLB, FDXR, FECH, FERMT3, FFAR4, FGD2, FGD3, FGF1, FGFR2, FGL2, FGR, FHL1, FHL5, FIGN, FJX1, FKBP10, FKBP11, FLNC, FLRT2, FLT4, FLVCR2, FMNL1, FMNL2, FMO3, FMO5, FOLH1, FOSB, FOXC2, FOXD2, FOXD4, FOXM1, FOXO1, FPR3, FREM1, FRMD1, FRMD3, FRMD5, FRY, FRZB, FUT1, FUT2, FUT8, FXYD5, FXYD6, FYB2, FZD1, FZD7, G6PC1, G6PD, GAD1, GAL3ST4, GALE, GALNS, GALNT1, GALNT11, GALNT12, GALNT15, GALNT18, GALNT5, GAPDH, GAPT, GAREM2, GAS1, GAS2, GAS2L3, GATA2, GBP2, GBP4, GBP5, GCH1, GCKR, GCNT3, GDA, GDAP1L1, GDF5, GDF7, GFOD1, GFRA2, GGACT, GGT5, GGT6, GHR, GIMAP1, GIMAP5, GIMAP6, GIMAP7, GIMAP8, GINS2, GIPC3, GJA4, GJA5, GJB4, GLB1L, GLDN, GLIPR1, GLIPR1L2, GLIS1, GLTP, GLTPD2, GM2A, GMIP, GMNN, GMPR, GNA14, GNA15, GNAO1, GNG7, GOLGA7B, GPAT3, GPC2, GPC3, GPIHBP1, GPM6A, GPNMB, GPR143, GPR146, GPR153, GPR155, GPR183, GPR3, GPR37, GPR84, GPRC5A, GPRC5B, GPRIN1, GPSM3, GPX1, GPX3, GPX8, GRAMD1B, GRB14, GRIK5, GRIN2D, GRIP2, GRM5, GRM8, GRN, GSDME, GSS, GSTA1, GSTA2, GSTM3, GSTM5, GSTT2B, GTF3A, GTSE1, GUCY1B1, GXYLT2, GZMA, GZMH, H2AC11, H2AC25, H2AC8, H2AJ, H3C10, H4C9, HACE1, HADH, HAGHL, HAMP, HAO2, HAS3, HAUS7, HAVCR1, HAVCR2, HBEGF, HCFC1R1, HCK, HCLS1, HCST, HECW1, HEG1, HEPH, HES6, HGF, HGFAC, HHLA2, HIC1, HILPDA, HIP1, HJURP, HK2, HK3, HLA-A, HLA-B, HLA-DPA1, HLA-DPB1, HLA-DQB1, HLA-F, HLA-G, HMCN1, HMCN2, HMGA2, HMGB3, HMMR, HMOX1, HOMER3, HOXA1, HOXA3, HOXB6, HOXB9, HOXC11, HOXD1, HOXD10, HOXD3, HOXD4, HOXD8, HOXD9, HPCA, HPD, HPGD, HPGDS, HRC, HRCT1, HRH1, HRK, HROB, HS3ST1, HS3ST2, HS3ST3B1, HS6ST1, HSD11B2, HSD3B7, HSF4, HSPA12A, HSPA12B, HSPA2, HSPA6, HSPB1, HSPB2, HSPB7, HSPB8, HSPG2, HTATIP2, HTR2B, HTRA4, HYAL2, HYDIN, IDH2, IDI1, IDNK, IDO1, IDUA, IER2, IFFO1, IFI27, IFI27L1, IFI27L2, IFI30, IFITM10, IFNE, IGDCC4, IGFBP2, IGFBP5, IGFBP6, IGFLR1, IGFN1, IGSF6, IKBIP, IKBKE, IL10RA, IL12RB1, IL12RB2, IL18, IL20RA, IL20RB, IL22RA1, IL32, IL33R, IL4I1, INHBE, INMT, INPP5D, INPP5J, IPCEF1, IPO4, IQANK1, IQCN, IQGAP2, IQGAP3, IQSEC3, IRAG1, IRF2BPL, IRX2, IRX3, IRX5, ISG20, ITGA1, ITGA11, ITGA2, ITGA3, ITGA8, ITGA9, ITGAD, ITGAL, ITGAM, ITGAX, ITGB2, ITGB8, ITIH5, ITM2C, ITPKB, ITPR1, ITPRIPL1, IVNS1ABP, IYD, JAK3, JAM2, JAML, JAZF1, JCAD, JDP2, JPH2, JPH4, KAT2B, KCNC3, KCNC4, KCNH2, KCNH8, KCNJ3, KCNJ4, KCNK13, KCNN1, KCNN3, KCNN4, KCNQ1, KCNQ3, KCNS1, KCNS3, KCNT2, KCNV1, KCTD13, KCTD15, KCTD19, KCTD4, KDELR3, KDR, KIAA0319, KIAA0930, KIAA1549L, KIF15, KIF18A, KIF18B, KIF20A, KIF26A, KIF2C, KIF4A, KIF5C, KIFC1, KIT, KL, KLF8, KLF9, KLHL14, KLHL15, KLHL3, KLHL31, KLHL32, KLHL6, KLRD1, KMO, KMT5C, KNL1, KNTC1, KRT17, KRT18, KRT222, KRT7, KRT8, KRT80, KRT86, LACTB2, LAIR1, LAMA2, LAMA3, LAMA4, LAMC3, LAPTM5, LAT2, LBX2, LCN12, LCN2, LCP2, LDAF1, LDB2, LDB3, LDLR, LDLRAD2, LDLRAD3, LDLRAD4, LDLRAP1, LEMD1, LENG9, LGALS1, LGALS3BP, LGALS9, LGI2, LHFPL2, LHFPL6, LHX6, LIAT1, LILRA2, LILRA4, LILRA6, LILRB1, LILRB2, LILRB3, LILRB4, LIMCH1, LIMK1, LIMS2, LINGO1, LIPA, LIPC, LIPH, LMNB1, LMOD1, LNP1, LNX1, LPAR5, LPAR6, LPGAT1, LPL, LPXN, LRAT, LRFN5, LRGUK, LRMDA, LRRC2, LRRC20, LRRC23, LRRC25, LRRC28, LRRC32, LRRC36, LRRC4, LRRC45, LRRC46, LRRC61, LRRC75B, LRRFIP2, LRRK2, LRRN2, LRRN4, LSAMP, LSP1, LST1, LTB4R, LTBP1, LTBR, LUC7L, LUM, LY86, LY96, LYG1, LYPD3, LYVE1, LYZ, MAB21L4, MACC1, MAD1L1, MAGEH1, MAGI3, MAN1A1, MAN1C1, MAN2B1, MAP1LC3C, MAP3K15, MAP4K1, MAP6, MAP7D3, MAPK15, MAPK4, MARCHF1, MARCHF10, MARCKS, MARCO, MASP1, MAST1, MATN2, MBOAT1, MC1R, MCM10, MCM2, MCM7, MCU, MCUB, MDK, MDM2, MEAK7, MECOM, MEIS2, MEIS3, MELK, MELTF, MESP1, MESP2, MET, METRN, METTL26, METTL27, MEX3A, MFAP3L, MFAP4, MGAT3, MGAT4B, MGAT5, MGST1, MICAL1, MICALL2, MILR1, MKI67, MLIP, MLKL, MME, MMP11, MMP14, MMP15, MMP9, MMRN2, MN1, MNS1, MNX1, MORN5, MOXD1, MPG, MPP7, MPPED2, MPV17, MRAP2, MRGPRF, MRM1, MRO, MRPS6, MS4A14, MS4A4A, MS4A6A, MS4A7, MSC, MSLN, MSR1, MSX2, MT1E, MT1F, MT1G, MT1X, MTCP1, MTFR2, MTURN, MTUS1, MUC12, MUC20, MUC3A, MUC4, MVP, MXD3, MYBL1, MYBL2, MYC, MYCT1, MYH11, MYO1F, MYO1G, MYO3A, MYO5C, MYOM1, MYOM2, MYOZ1, MZT2A, NAALAD2, NAALADL2, NABP1, NAGS, NALF2, NANOS1, NAP1L2, NAP1L5, NARF, NAV2, NAV3, NBEAL1, NCAPG, NCAPH, NCF1, NCF2, NCF4, NCKAP1L, NCOA7, NDC80, NDRG2, NDUFS5, NEBL, NEDD9, NEFL, NEFM, NEK2, NEK6, NES, NEU1, NEURL3, NEXMIF, NFAM1, NFASC, NFKBIZ, NHERF2, NHLRC4, NIBAN1, NICOL1, NINJ2, NIPAL1, NIT2, NKG7, NLGN1, NLGN2, NLRC4, NMB, NME1, NME1-NME2, NME2, NME3, NME9, NNMT, NOCT, NOD2, NOL3, NOP2, NOPCHAP1, NOS1AP, NOS3, NOTCH4, NOVA2, NPAS2, NPC1, NPC2, NPNT, NPTXR, NPY1R, NPY5R, NR1H4, NR1I3, NR2C2AP, NR2F1, NR3C2, NR4A1, NR4A2, NR4A3, NRBP2, NRG1, NRG3, NRGN, NRIP2, NRM, NRN1, NRTN, NRXN2, NSMCE1, NT5C, NT5DC3, NTN1, NTN4, NTN5, NTNG1, NTRK2, NUAK2, NUDT1, NUDT4, NUF2, NUGGC, NUMBL, NUPR1, NUSAP1, NUTF2, NXNL2, OAF, OAS1, OASL, OAT, OCIAD2, ODAD4, OLFML3, OLIG1, ONECUT2, OPHN1, OPRD1, ORAI3, ORC1, ORC6, OSBPL10, OSCAR, OSGIN1, OSM, OSR1, OTOA, OVGP1, OXCT2, P2RX7, P2RY13, P3H4, P4HB, PACRG, PADI2, PALM, PALM3, PALS2, PANK1, PAPLN, PAPPA2, PAQR4, PAQR5, PAQR6, PAQR8, PARVG, PATL2, PBK, PBX1, PCDH1, PCDH12, PCDH17, PCDH18, PCDH7, PCDH9, PCDHB10, PCDHB2, PCDHB9, PCK1, PCK2, PCLAF, PCOLCE2, PCSK4, PCSK6, PDE1A, PDE1C, PDE2A, PDE3A, PDE4C, PDE6B, PDE7B, PDE8B, PDF, PDGFB, PDGFRA, PDGFRB, PDK4, PDLIM1, PDLIM2, PDZD2, PDZD4, PEAR1, PECAM1, PEG3, PEPD, PF4V1, PFKFB3, PFN1, PGAP1, PGAP4, PGBD5, PGGHG, PGLS, PGM5, PGR, PHACTR1, PHETA1, PHLDA3, PHYHIPL, PI3, PID1, PIERCE1, PIEZO1, PIF1, PIGH, PIGR, PIGZ, PIK3AP1, PIK3R2, PIK3R5, PIK3R6, PILRA, PIMREG, PINK1, PIPOX, PIR, PITPNM3, PKD2L1, PKDCC, PKIB, PKMYT1, PKNOX2, PLA1A, PLA2G2D, PLA2G4F, PLA2G7, PLA2R1, PLAAT3, PLAAT4, PLAT, PLAU, PLAUR, PLCB1, PLCB2, PLCD3, PLCE1, PLCG2, PLCH1, PLCL1, PLD2, PLD4, PLEK, PLEKHA4, PLEKHN1, PLK1, PLK2, PLN, PLOD3, PLPP1, PLPP2, PLPP3, PLPP4, PLPPR1, PLPPR5, PLS1, PLS3, PLTP, PLXNA4, PLXNC1, PMFBP1, PMM2, PNCK, PNMA2, PNP, PNPLA1, PNPLA3, PODXL, POGLUT2, POLE2, POLG2, POLN, POLQ, POLR2J, PPM1K, PPP1R12B, PPP1R14A, PPP1R14B, PPP1R16B, PPP1R35, PPP1R36, PPP1R3G, PPP1R9B, PPP2R2B, PRAM1, PRAME, PRC1, PRELP, PRICKLE1, PRKAA2, PRKAG2, PRKAR2B, PRKCE, PRKN, PRLR, PRMT9, PRODH2, PROS1, PROX1, PRPS2, PRR11, PRR15, PRR7, PRUNE2, PRX, PSMB10, PSMB3, PSMB8, PSMB9, PSORS1C1, PSTPIP1, PTAFR, PTCHD4, PTGER4, PTGFR, PTGFRN, PTGS1, PTPN4, PTPRB, PTPRH, PTPRO, PTTG1, PVALB, PXDN, PYCARD, PYCR1, PYGL, PYGM, QRFPR, QTGAL, RAB11FIP4, RAB31, RAB32, RAB37, RAB38, RAB3A, RAB42, RAB6B, RAB7B, RAB9B, RAC2, RAD51, RAD51AP1, RAD54L, RALBP1, RAMP1, RAMP2, RAMP3, RAP1GAP, RAP2B, RAPGEF3, RAPGEF4, RAPH1, RARRES1, RASAL3, RASD1, RASGEF1B, RASGEF1C, RASGRF2, RASGRP2, RASGRP4, RASIP1, RASL11A, RASSF2, RASSF4, RASSF6, RASSF8, RASSF9, RBM20, RBP7, RCAN1, RCC1, RCN1, RDH10, RDH12, RDH5, REEP4, REG3G, RELL2, RELN, RELT, REN, RETREG1, RFC2, RFC4, RGCC, RGMA, RGS1, RGS10, RGS12, RGS14, RGS17, RGS19, RGS20, RHBDF1, RHBDF2, RHBDL2, RHCG, RHEX, RHOBTB1, RHOBTB3, RHOJ, RHOU, RHPN1, RIBC2, RIMKLA, RIMS2, RIN1, RIN3, RIOX2, RIPOR3, RNASE1, RNASE2, RNASE6, RNASET2, RNF150, RNF152, RNF175, RNF217, RNF24, RNF43, RNFT2, RNPEPL1, ROBO4, ROMO1, ROPN1L, RPL12, RPL13, RPL14, RPL22L1, RPL23, RPL28, RPL29, RPL36, RPL36A, RPL37, RPL38, RPL39, RPLP2, RPS15A, RPS19, RPS2, RPS20, RPS6KA6, RRM2, RSPH14, RTL5, RTN4R, RTP4, RUNDC3A, RUNX1T1, S100A1, S100A11, S100A2, S1PR1, S1PR3, SAA1, SAA2, SACS, SAMD14, SAMD3, SASH3, SATB2, SBK1, SCARB1, SCD, SCEL, SCG2, SCG5, SCGB1D2, SCGN, SCIMP, SCN1B, SCTR, SCUBE1, SCUBE3, SCX, SDK1, SDS, SEC14L5, SEC61G, SEL1L3, SELE, SELENBP1, SELENOM, SELENOP, SELP, SELPLG, SEM1, SEMA3G, SEMA4A, SEMA6A, SEMA6D, SEPTIN3, SEPTIN4, SEPTIN6, SERPINA1, SERPINA4, SERPINA5, SERPINE2, SERPINF1, SERPINH1, SERTAD1, SETBP1, SEZ6L2, SFN, SFRP1, SFXN2, SFXN3, SFXN5, SGIP1, SGK2, SGPP1, SH2D3C, SH2D5, SH3BGRL2, SH3BGRL3, SH3BP1, SH3BP4, SH3BP5, SH3PXD2B, SH3RF2, SH3RF3, SH3TC1, SH3TC2, SH3YL1, SHANK3, SHBG, SHC2, SHCBP1, SHE, SHH, SHISA3, SHISA6, SHISAL2A, SIGLEC1, SIGLEC10, SIGLEC7, SIGLEC8, SIGLEC9, SIM1, SIM2, SIRPA, SIRPB1, SIRPB2, SIRT7, SIX4, SKA1, SKA3, SLA, SLA2, SLAMF8, SLC11A1, SLC12A1, SLC12A5, SLC13A2, SLC13A3, SLC14A1, SLC15A3, SLC15A4, SLC16A10, SLC16A2, SLC16A3, SLC16A5, SLC16A6, SLC16A7, SLC17A2, SLC17A9, SLC1A3, SLC1A4, SLC22A23, SLC22A8, SLC23A1, SLC23A3, SLC25A25, SLC25A29, SLC25A33, SLC25A34, SLC25A37, SLC25A42, SLC26A7, SLC27A3, SLC29A2, SLC2A12, SLC2A14, SLC34A1, SLC34A2, SLC34A3, SLC35F6, SLC37A2, SLC39A8, SLC41A2, SLC43A1, SLC43A2, SLC45A1, SLC45A4, SLC4A11, SLC4A8, SLC52A1, SLC52A3, SLC5A12, SLC5A2, SLC5A3, SLC60A1, SLC67A1, SLC6A19, SLC6A20, SLC7A11, SLC7A8, SLC8A1, SLC9A2, SLC9A3, SLC9A9, SLCO5A1, SLFN13, SLIT3, SLITRK5, SMAD6, SMIM10L2B, SMIM5, SMOC1, SMOC2, SMPD3, SMPDL3B, SNAI1, SNAI2, SNAP25, SNED1, SNORC, SNRPF, SNRPN, SNX10, SNX18, SNX20, SNX22, SNX25, SOCS1, SOCS2, SORCS2, SORD, SORL1, SOWAHA, SOWAHB, SOWAHC, SOX13, SOX17, SOX18, SOX7, SOX8, SOX9, SP4, SPAAR, SPAG4, SPAG5, SPAG6, SPATA12, SPATA18, SPATS2L, SPC24, SPC25, SPEF1, SPHK1, SPI1, SPMIP1, SPMIP6, SPOCK2, SPON1, SPON2, SPP1, SPTB, SPTBN2, SPTLC3, SQLE, SQOR, SQSTM1, SRCIN1, SREBF2, SRGAP2B, SRGAP2C, SRRM3, SRSF12, SSBP3, SSC4D, SSH2, SST, SSTR2, ST6GAL1, ST6GALNAC3, ST6GALNAC5, ST8SIA4, STAC3, STAG3, STAP2, STARD8, STAT4, STC1, STMN3, STON1, STRA6, STRA8, STX1B, STX4, SUCNR1, SULF2, SULT1C4, SULT2B1, SULT4A1, SUSD2, SUSD4, SUSD5, SVEP1, SYCE1L, SYCE3, SYDE2, SYK, SYNE1, SYNE3, SYNPO, SYNPO2, SYP, SYT12, SYT14, SYT16, SYT9, SYTL4, TACC1, TACC3, TAGLN, TAL1, TALDO1, TAMALIN, TANC1, TAP1, TAPBP, TBC1D14, TBC1D24, TBC1D30, TBC1D3L, TBC1D9, TBX15, TBX3, TBXA2R, TBXAS1, TCEAL2, TCEAL7, TCF21, TCF7L1, TCIM, TEDC1, TEDC2, TEF, TEK, TENM1, TENT5B, TENT5C, TES, TESC, TEX11, TFAP2A, TFCP2L1, TFF3, TFPI, TFPI2, TGFBI, TGFBR2, TGFBR3, THBS1, THBS2, THEMIS2, THOC6, THRB, THSD7A, THY1, TICRR, TIE1, TIMD4, TIMP1, TIMP3, TIPE2, TKT, TLL2, TLN2, TLR2, TLR6, TLR7, TLR8, TM4SF19, TM4SF4, TMC8, TMCC2, TMEM121B, TMEM132A, TMEM140, TMEM150C, TMEM163, TMEM164, TMEM174, TMEM176A, TMEM176B, TMEM178A, TMEM178B, TMEM200A, TMEM200B, TMEM204, TMEM208, TMEM213, TMEM217, TMEM221, TMEM252, TMEM255B, TMEM266, TMEM270, TMEM37, TMEM38B, TMEM43, TMEM44, TMEM45B, TMEM52B, TMEM54, TMEM61, TMEM71, TMEM72, TMEM74B, TMEM86A, TMEM86B, TMEM88, TMEM98, TMIGD3, TMOD1, TMPRSS2, TMPRSS6, TMSB10, TMT1B, TMTC1, TNFAIP2, TNFAIP6, TNFAIP8, TNFRSF10B, TNFRSF10C, TNFRSF12A, TNFRSF18, TNFRSF1A, TNFRSF9, TNFSF10, TNFSF13B, TNFSF14, TNFSF8, TNFSF9, TNIK, TNNC1, TNNI1, TNNI2, TNNI3, TNS1, TNS2, TNXB, TOB2, TOM1L2, TOMM70, TOP2A, TOX, TP53I11, TP53I13, TP53INP1, TP73, TPD52, TPK1, TPM4, TPST2, TPX2, TRABD2A, TRABD2B, TRADD, TRAF2, TRAIP, TRAM1L1, TRAM2, TRAPPC1, TREM1, TREM2, TRIB2, TRIB3, TRIL, TRIM16, TRIM2, TRIM38, TRIM47, TRIM9, TRIP13, TRMT10A, TROAP, TRPA1, TRPC3, TRPM2, TRPM8, TSHZ3, TSNAXIP1, TSPAN18, TSPAN2, TSPAN5, TSPAN7, TSPAN8, TSPYL5, TTC39A, TTK, TUBA1A, TUBB3, TUBB4A, TUNAR, TUSC3, TWF2, TWNK, TXK, TXLNB, TXN, TXNRD1, TYMP, TYMS, TYRO3, TYROBP, UBE2C, UBE2QL1, UBE2T, UBXN11, UCN, UGCG, UGT8, UHRF1, ULBP2, UMOD, UNC13D, UNC5A, UNC5C, UNC79, UPB1, UPK1B, UPP2, USH1G, USHBP1, USP2, USP44, USP46, USP53, UTRN, VAT1, VAV1, VCAM1, VCAN, VGF, VIM, VMP1, VNN2, VSIG10L, VSIG4, VSTM2A, VSTM2L, VWF, VXN, WAS, WASF3, WDFY2, WDR62, WDR72, WDR90, WEE1, WFDC12, WFDC5, WIPI1, WLS, WNK1, WNK3, WNK4, WNT5A, WWC2, XDH, XKR4, XPNPEP2, XRCC2, YBX3, YPEL4, ZBBX, ZBP1, ZBTB16, ZBTB21, ZCWPW2, ZDBF2, ZDHHC2, ZFYVE9, ZG16B, ZMYND10, ZMYND15, ZNF205, ZNF233, ZNF273, ZNF280B, ZNF331, ZNF365, ZNF366, ZNF385A, ZNF385B, ZNF44, ZNF483, ZNF503, ZNF521, ZNF540, ZNF582, ZNF710, ZNF726, ZNF771, ZNF83, ZP3, ZYX
